Paper: PMC9367436
Source: Rummagene, which extracts columns of genes from supplementary tables. Genes are given as human symbols even where the study used another organism, and not in the table's order.

Column: cancers-14-03719.nxml--Gene_Name
Caption: diagnostic model comprising three proteins (MUC16, APOA4, and CD5L) was developed (Figure 7A and **Table 7**)  The logistic regression model for differential diagnosis of ovarian massesCoef.MUC16CD5LAPOA4constant
Genes (19): ECM1, COMP, HGFAC, SERPINA5, ALB, LTBP4, AGT, ITGA5, PPP4R4, APOL1, GSN, MDK, APOA4, APOH, MTTP, KIF2A, C1orf56, F13A1, LYZ

Column: cancers-14-03719.nxml--Unnamed_0
Genes (8): ITIH3, FGG, FGA, FGL1, MUC16, FGB, APOA4, APOL1
